Paper: PMC12160351
Gene lists read by software from the paper's tables and supplementary files (Rummagene). Names were converted to human gene symbols, whatever the organism studied; row order is not kept.

Column: 13148_2025_1894_MOESM4_ESM.xlsx-Copy_Number-Gene; 13148_2025_1894_MOESM4_ESM.xlsx-mRNA-Gene
Genes (10): MTF1, GLS, LIPT1, CDKN2A, FDX1, LIAS, DLD, PDHA1, PDHB, DLAT

Column: 13148_2025_1894_MOESM4_ESM.xlsx-DNA_Methylation-Gene_symbol
Genes (9): PDHB, FDX1, DLD, LIAS, CDKN2A, DLAT, MTF1, LIPT1, GLS

Column: 13148_2025_1894_MOESM4_ESM.xlsx-Variable_splicing-symbol
Genes (6): PDHA1, LIAS, LIPT1, GLS, CDKN2A, DLD
